Paper: PMC11647640
Source: Rummagene, which extracts columns of genes from supplementary tables. Genes are given as human symbols even where the study used another organism, and not in the table's order.

Column: main.nxml-Table_5-Haplotypes
Genes (5): GGCT AGT SERPINA1 GLS GLYAT
